Paper: PMC11430467
Gene lists read by software from the paper's tables and supplementary files (Rummagene). Names were converted to human gene symbols, whatever the organism studied; row order is not kept.

Column: sciadv.adp4942_sm.pdf-5-Gene_names
Genes (11): CCL19, CD52, CORO1A, HLA-DMA, RPL13, RPL34, RPS15A, RPS27, RPS3A, RPS6, RPS9

Column: sciadv.adp4942_sm.pdf-5-Unnamed_0
Genes (11): AEBP1, ARHGAP45, ARHGDIB, CCL21, CXCR4, HLA-E, LTB, NCOR2, RPL21, RPS3, VWF

Column: sciadv.adp4942_sm.pdf-5-Unnamed_1
Genes (12): ARHGEF1, CCDC85B, EVL, HLA-DRB1, IGFBP7, IL7R, JAK3, LAPTM5, LIMD2, LUM, RPL18A, RPS11

Column: sciadv.adp4942_sm.pdf-5-Unnamed_2
Genes (11): ACAP1, ATP2A3, CCL5, CD2, CD37, CD44, CD74, HLA-DQB1, TBC1D10C, TXNIP, VSIR

Column: sciadv.adp4942_sm.pdf-5-Unnamed_3
Genes (12): ARHGAP4, CD79B, HCST, HLA-DPB1, HLA-DRA, ITGB2, KLF2, LSP1, MFAP4, RAC2, SRGN, ZAP70

Column: sciadv.adp4942_sm.pdf-5-Unnamed_4
Genes (12): CD3D, CIRBP, CYBA, DEF6, FXYD5, GMFG, GSTP1, INMT, NOP53, RACK1, RASAL3, ZFP36L2

Column: sciadv.adp4942_sm.pdf-5-Unnamed_5
Genes (10): AKNA, CD79A, COL6A2, EMILIN1, HLA-DQA1, HSPG2, LAT, LDHB, RASGRP2, TSC22D3
